Gene lists read by software from the paper's tables and supplementary files (Rummagene). Names were converted to human gene symbols, whatever the organism studied; row order is not kept.

Genes (5): MINDY4, AQP3, AQP5, AQP6, AQP2
Column: pharmaceuticals-14-00967.nxml--Genes
Caption: **Table 2**  Expression of aquaporin (AQP) genes in human retinal endothelial cells exposed to hyperoxia (Hx), intermittent hypoxia (IH), or normoxia (Nx). Data are fold changes from the saline-treated Nx controlsAQP-1AQP-2AQP-3AQP-4AQP-5AQP-6AQP-7

Paper: PMC8538009
